Paper: PMC9284958
Gene lists read by software from the paper's tables and supplementary files (Rummagene). Names were converted to human gene symbols, whatever the organism studied; row order is not kept.

Column: 12079_2022_686_MOESM1_ESM.xlsx-Activation-inhibition-prot2_name
Caption: A compendium of IL-17A-mediated signaling events (XLSX 38 KB)
Genes (9): MAPK1, JAK2, STAT3, NFKB1, TP53, RELA, MAPK8, AKT1, MAPK3

Column: 12079_2022_686_MOESM1_ESM.xlsx-Enz_catalysis-prot_name
Caption: A compendium of IL-17A-mediated signaling events (XLSX 38 KB)
Genes (17): STAT1, PRKAA2, JAK1, MTOR, NFKB1, RELA, MAPK1, MAPK14, SMAD3, STAT3, PIK3CA, SMAD2, TP53, AKT1, EGFR, JAK2, MAPK3

Column: 12079_2022_686_MOESM1_ESM.xlsx-Gene_regulation-gene_name
Caption: A compendium of IL-17A-mediated signaling events (XLSX 38 KB)
Genes (68): CREBBP, MMP9, TP53, OS9, ATF6, PDIA3, MUC5AC, ATF6B, GRK5, SERPINE1, CCL5, MCM4, FBN1, NFKB2, CXCL8, ACTA2, CXCL2, MCM7, VMP1, CCL3, CCL4, ATF4, MTOR, PDGFB, TGFB1, MMP14, IGF1, CFB, MAPK14, CXCL12, CXCL6, ORC2, ORC1, MCM3, PLAUR, IL1B, SERP1, COL3A1, IL6, CXCL3, EGFR, MCM6, CCN2, HSPG2, STAT1, SKAP1, CXCL1, MCM2, MKI67, MCM5, SMAD7, JAK2, TNF, CXCL5, SMAD6, PLAU, EIF2A, C3, PDGFA, TNFRSF13C, COL1A1, CASP3, MMP3, STAT3, JAK1, NFKB1, VCAN, COL5A2

Column: 12079_2022_686_MOESM1_ESM.xlsx-Protein_expression-prot2_name
Caption: A compendium of IL-17A-mediated signaling events (XLSX 38 KB)
Genes (100): MUC1, UGGT1, PLAU, ARPC5, PLCH1, C3AR1, CSF3, MCM6, CASP7, PAK3, ANXA6, C3, SOD2, STAT3, TGFB1, RAC1, CDC42, CPNE1, PSMC6, FBN1, CACYBP, TJP1, RHOA, JAK1, ZMPSTE24, BECN1, ARPC3, UPF1, ALOX15, CXCL1, DHX9, CD55, MAPK1, MKI67, SMAD3, MCM2, ARPC2, TP53, ATRX, PTGS2, HMGB1, PURA, HYOU1, STAT1, BLMH, IL13, FN1, MT-CO2, C7, BCL2, CDH1, SRPK2, PLAUR, SQSTM1, CXCL2, SERPINE1, SNAI2, CCL5, MAP1LC3A, GAP43, TNF, RELA, LIF, ATOX1, ALOX5, SNAI1, NUCKS1, MYLK, CASP3, F2, COL1A1, PARP1, PIK3C3, TNFRSF13C, IL10, IFNG, MTOR, ADH1A, CXCL8, C5AR1, POLE3, CCL2, NFKB1, IL6, ACTA2, IL1B, SMAD2, NASP, RAB10, NPM1, IL11, ATG7, JAK2, SAMHD1, RRAS2, PRKACB, PPP1R14B, MAP1LC3B, EGFR, GNG12

Column: 12079_2022_686_MOESM1_ESM.xlsx-Transport-prot_name
Caption: A compendium of IL-17A-mediated signaling events (XLSX 38 KB)
Genes (6): NFKB1, STAT1, STAT3, SMAD2, SMAD3, RELA
